Paper: PMC10821915
Source: Rummagene, which extracts columns of genes from supplementary tables. Genes are given as human symbols even where the study used another organism, and not in the table's order.

Column: 41467_2024_45086_MOESM8_ESM.xlsx-Fig_5-Unnamed_8
Genes (10): C12orf57, C3, DIO2, C2, C4A, C6, DIO3, C9, C7, C5
